Paper: PMC9576078
Source: Rummagene, which extracts columns of genes from supplementary tables. Genes are given as human symbols even where the study used another organism, and not in the table's order.

Column: pone.0275367.s002.xlsx-candidate_genes-S2_Table_37_known_functional_candidate_genes_for_non-syndromic_or_syndromic_forms_of_ichthyosis
Caption: control genomes. Subsequently, the private variants were combined in an Excel-file for further inspection (**S2 Table**)  36 candidate genes for ichthyosis.List of non-syndromic and syndromic forms of ichthyosis.(XLSX)  Click here for additional data file
Genes (35): ALOX12B, CSTA, KRT10, TGM1, SLC27A4, EBP, AP1S1, ABCA12, ERCC3, KRT2, TGM5, SUMF1, ST14, ERCC2, GJB2, ALOXE3, PNPLA1, ALDH3A2, POMP, STS, KRT1, CERS3, CDSN, MBTPS2, ELOVL4, NIPAL4, SNAP29, ASPRV1, FLG, ABHD5, LIPN, CYP4F22, CLDN1, SPINK5, GTF2H5
